Paper: PMC10104878 (part 41 of 99)
Source: Rummagene, which extracts columns of genes from supplementary tables. Genes are given as human symbols even where the study used another organism, and not in the table's order.

Column: 41419_2023_5788_MOESM3_ESM.txt--Unnamed_179
Caption: on five independent GBM expression datasets for all the human TFs [33] (Supplementary Table **S2**)  Supplementary Table S2
Genes (699): GNGT2 AK2 ANXA5 INS MPDU1 TP63 ZNF501 ZSWIM6 PSIP1 MYBPC2 SPRED2 GABRA2 CASC3 XPO1 A4GNT ATF7 PTN PRDM2 TFAP4 PPP3R1 TXLNA MYH6 BBS10 ZNF467 SLC25A53 KCNMB2 SRSF5 TNFRSF17 PKD1 BASP1 PTGR3 GYPA RNF2 EI24 NCBP1 C8orf82 RAB3IP CSNK1D CALML5 GPX8 FAT2 MGP KCNH4 SLC25A13 TRAPPC12 SMYD5 CELSR2 ZFP3 COX10 F10 RFC4 TYROBP MUC5AC PHF3 TM9SF1 LALBA EHD2 TULP2 SARDH DIRAS3 DEK COL6A1 NPFF GIPC3 BDH2 ABHD4 AGAP2 NADK ACOT6 SCAF4 RBM8A FSCN3 ZPBP ZCCHC14 VANGL2 FOXA2 ZZEF1 LRRC43 ZNF43 ARHGDIB GAREM2 NXPE3 RPL3 MAPRE3 SPP1 ANXA4 RASIP1 INPP5K MMP19 TAS2R9 PRPF40A ANAPC16 ZNF502 REN CARNS1 LYVE1 BAIAP3 LTBR PTX3 NADK2 HECTD3 SIRT4 SAMD10 STK35 ZNRF3 PCDHGC4 LAMTOR4 MUTYH EPHB3 HSF2 IDE GBP2 HNF4A FRS3 SQSTM1 LTBP4 OVOL1 SIRT3 GAS6 PRLH PBDC1 ZNF615 SRPK3 GEMIN4 NKD1 GPR85 RETREG2 UBE2G2 LRCH2 NPAT TPSD1 IGLL1 ANKRD34C ZNF208 TCIRG1 HDAC4 CCL23 ZFP69 MYT1 NAALADL1 ALYREF DDX27 TNFRSF4 PYCR2 CEPT1 PSMD11 SPAST BRWD3 ZNF486 PCED1A ZNF573 TGM3 SLC29A1 APBB1IP CDKN2D SNRNP70 SULT1E1 CALML3 PARVA ABHD10 BUD31 PODN AMBP TRIM61 OAS1 SKP1 C22orf15 CLEC7A AMER3 LAMA2 PPP1R16A DMBT1 KLHL26 MCF2L FAM181B AKR7A3 HLF PRPSAP2 TNFAIP6 WFDC9 SOX21 FBXO11 PRKCSH KPNA3 STAT5B LRIG1 FOXN1 CEP250 VEGFA ATP12A PRPF6 NPRL3 TAF1A OLFM3 HSD17B6 FCER2 THRA FAAH HDAC2 MX1 ARHGAP31 PCF11 ATP6V1A IFT56 CCDC88C TMEM169 HOXA2 KRT6B TIAL1 RAB22A MOB4 ERGIC2 LYAR ZNF689 ATF1 RRN3 DBF4 MELTF F7 FCN1 DAZL HSD17B1 FLRT1 GJA10 FASTKD3 TIMP1 RARB DMXL2 ZNF34 SMG7 SLC30A9 NAA15 CLIC1 PLAT CCDC124 YWHAE FAT1 ARID4A ECT2 ANTXR2 ILK DPP3 CHST15 PYGM HERC2 OSGIN1 TM6SF1 KLK11 TBX10 TRERF1 NEU3 STKLD1 CASP8AP2 CBFB RPL37A ISG20L2 LMF2 ARHGAP18 BEST4 RBBP5 SLC24A3 SPIN3 GNB2 ZNF821 NPM3 MINPP1 PRRC2C CLDN18 RBM12B DYNLT5 COX6B2 ACTL8 DCUN1D4 NYX RBM43 GHRHR COL10A1 HMX1 SLC23A3 FTCD TG SFTPD SLC35D3 TMED10 DDX54 EPPIN RAB3A COPB1 MAN1A1 GPRC5D ROMO1 C11orf68 SUPT5H POU3F3 HIP1 SETDB1 MCUB RIOK2 GPANK1 JDP2 ADNP BACH2 FAM111A KIF3C KIFBP CTPS2 TRIM13 KCNMA1 GIPR TBX2 GDF15 HNRNPK ITPK1 CALD1 LRP5 MLPH ZC2HC1C FUT6 NAB2 ABHD5 CBLB NAV1 ARID5A RFTN2 ATAT1 TYW3 TRIM31 SPOPL SUPT20H BPTF RASSF5 CD6 YWHAQ MS4A6A ITGB6 NSUN6 ZNF84 CLCN6 LAP3 INTS9 ZNF160 TMEFF1 GFRA3 DES APOBR RGP1 FASN ROS1 GRIN2D BMPR2 C6orf89 ELAVL1 MARK2 GFRA4 FBXL12 ZNF823 SRSF9 CPSF6 HSD11B1L MOS BZW1 GPR15LG SPTA1 CROCC MMP14 CRTC2 TTLL4 UBN2 NTN4 SULT1A1 SLC10A3 RALGAPA1 BTAF1 ICE2 PIWIL4 NEUROD4 USP9X RPS6KA6 PPP5C DHX37 IRF5 MYH9 SLC2A10 MED12 FOXC2 VSIG4 NTN5 KIF20B KIF26B GABRQ RNF138 FAM13C ZNF862 ZBTB7A WDR43 PRELID3A DDX60 SNAPC1 PTPN21 PCDH17 NUDT7 NELFB PLEKHG6 SEMA5A RANBP10 SPINK4 SPDEF SSTR3 SLC25A24 KIF14 DSC1 BNIP3L CDC42EP4 GPATCH2L HAS2 CPN1 AK5 FANCM C5orf24 ABRAXAS1 ECI1 KRT35 MLKL PYGO1 PEA15 FGF18 STUM SNX5 SSBP1 SAP30BP HEY2 RCOR1 TFPI HHLA1 GART AKAP12 LOX TNFSF9 KSR1 ZFP69B EPHB6 PRLR NUDT1 SMPX TRIO GNRH2 SCAMP1 OTC CLASP2 HOXC13 IRGQ PLA2G15 NAT8 PAX8 NKX2-8 YBX3 MPIG6B AGXT SDK2 MOCS1 MSL2 FKRP LOXL4 KAT2B PDXP YAP1 ACTR6 RDH16 CABP5 ITIH1 GPX7 CST11 SPDL1 ATP5MJ CHEK2 VENTX HERC1 NDST1 ERVW-1 CDK5R1 FBXO28 RSPH6A CHMP4A TMEM123 POC1B FAF1 ZFYVE27 AKAP8 FGFR4 SEC23IP DACH2 USP33 KCNS2 SULT4A1 DNASE1 CNR2 SFSWAP TAF10 ZYX ARRB2 MIB1 GSK3A ALDH3B2 PPARD ZNF606 RBBP8NL PPP2R5E IL4I1 MYH10 PITPNC1 EGFLAM SF3B3 ESYT1 LY75 DEXI DCST1 RPS6KA5 RSU1 TAF6 ITPR3 LCN1 CHRDL2 MRPL2 ZNHIT2 CA12 SLC52A2 SLC25A38 YTHDF2 PCDHGA1 PDP2 AURKB MRPS10 SP110 TRMT10A PKN3 FOXE3 HMGB1 NPHS1 DNAH3 WNT3 BCCIP ZNF202 BTG2 FCN2 SSR1 COQ8A LDHA AVPR1A POLR2F YIPF5 CSF3 TBX6 KDM6B ANO10 DDOST ZNF607 TRAF3IP2 RASA2 LDLRAD4 CDON ZNF684 TMBIM4 ZNF358 R3HCC1 SERPINA7 CPEB3 KLF1 ACSF3 ELMO3 PMEL RC3H2 RNF114 HOXB1 DST SETD2 COX7A2L XRCC2 CEBPD TEDC1 C1orf174 IPO9 SMC3 SLC22A1 TCF4 MICA WEE1 BTF3L4 KRT36 ZNF571 FGD5 SF1 FOXN2 CD163 EMP1 NHERF2 TRPV4 RIOK3 MTARC2 GYPE AKAP1 MRPL3 PLS3 CYP4F8 CARD14 VPS72 CHRM4 SLC6A7 NIPAL4 HIPK3 FAAH2 ABHD11 NIF3L1 ZMYM3 KIF1B KIF2C ZNF638 CYP7B1 R3HDM1 NCOR2 BMP15 SCG3 CSTB MYG1 GZMK MRPS35 TMEM95 KLK1 PARVG RAPGEF6 ATRAID PADI4 MGAT3 ATP13A4 KRT74 SENP3 PDE1B XKR6 VTA1 SCUBE3 TLCD3B PHC2 PALM2AKAP2 HNRNPF RILPL2 PI16 CASP4 SNAP23 GUCA2A FLYWCH2 PCDH9 SLC22A8 DMD B4GALNT3 KPNB1 ATP2A3 CILP ZC3HAV1 NPAS1 GLIS1 IL13 SNTB2 MXI1 CIDEC SLC9A7 KRT6A HBQ1 RARG TRPC1 NKRF GOLIM4 CDC20 FUS EIF4E COPE TXNDC12 CARF PPP3CB FREM3 NECTIN1 CDAN1 MAP2K7 ARAP3 CMTM3 CNRIP1 TPM1 NRAP TTL ZEB2 DBH MRPL52 SERPINB1 SHBG SUPT6H PSRC1 DUSP26 KMT2A CASP2 XRCC1 CHPT1

Column: 41419_2023_5788_MOESM3_ESM.txt--Unnamed_180
Caption: on five independent GBM expression datasets for all the human TFs [33] (Supplementary Table **S2**)  Supplementary Table S2
Genes (706): PRDM5 HDLBP GRIA3 HAUS3 MUC6 WDR12 H2AX ENAH MRPL41 MVD SIDT1 DAPK3 TBKBP1 MCCC1 SLA KLK2 HBE1 SUGP2 CMA1 PEX3 RAI2 RIMKLB CSNK1G2 GZMM LOXL2 ARID4A PPP5C SPTBN2 KCNMB4 CEP68 C22orf15 IQCF2 DNAJC2 SPOPL MEAK7 ZC3H3 SP140 STX17 ZNF395 RBM42 ZKSCAN1 L3MBTL1 FGF3 TJP3 RUSF1 ZNF418 CALU DHX8 ZNF669 DCUN1D1 CSF2RB KRT4 TENT5A BMERB1 AIFM2 ASPA MYNN LMAN1L LSM5 CKAP2L MAP3K5 ACVR2A SLC17A1 CDK5 SNAP91 TMEM209 CNOT3 ZNF711 GDAP1 NCR1 INSL5 SH3BGR COPG1 NPPB NOM1 SRP72 PNN RERGL CDHR1 ADAM32 AFG2B USP34 PYCARD ZNF706 CDK12 CCDC38 LRRC41 PPM1D NADSYN1 SNCAIP KLHL27 ATOH1 CLDN7 TRIM52 NPAS1 ACACB TDRD6 RICTOR MCM7 RAB3D SLX4 SREK1 BIRC2 LRRIQ3 GXYLT2 ZNF510 CDK7 ANKRD26 RAD18 SLC2A3 MTURN PLA2G12B ALKBH8 ZEB1 ZCCHC10 SSTR4 STK11 FBXO33 AARS1 KCNK9 HMBOX1 TAP1 FCN3 EPHA1 MYBL2 DENND2A TLX2 CRTC2 NCSTN TBCB TUT1 BAG5 OTOF LRRC37B FRA10AC1 PTDSS2 HSP90AB1 FAM222A PIK3CB NIF3L1 SMPDL3B LAD1 ZNF721 GNB4 RNASEH2B CD80 TRRAP SLC6A11 SCAMP4 PFN1 BRWD3 MMP14 SLC52A3 GGA3 G0S2 ZNF180 SERHL2 FEV HMGN1 MEGF8 SLC28A3 AEN PKP1 CCNB1IP1 COL10A1 MBNL2 CMTR1 ASCL2 SDHAF2 NDUFA9 KRT9 PPIL2 GUCA2B HS1BP3 CCZ1B EXTL2 CBLN1 RBPJ EPN3 GP2 CASP2 RAB7A TNPO2 ANXA2 ALOX5AP ZFAND3 ZNF85 PPM1J NLRP1 MAGEC3 APOBEC3D PRSS50 TMEM218 OR7A17 YKT6 ZNF581 PPFIA4 PDE8A RPUSD2 HNRNPD ATP6AP2 NOL4 IL24 CHD2 MVK SERPINB1 GPR108 TAGLN2 SEMA3B ZNF44 TNS1 ARHGEF7 MASP2 CDK5RAP1 LHX3 WDTC1 JSRP1 TPSAB1 SLC16A9 KATNBL1 RNF186 KIF14 THOC5 GP9 TNFSF12 GDAP1L1 ZNF30 MELTF PASK CFH TSNARE1 HNF4A ZCCHC14 CAMSAP1 PDZD7 RAVER1 HPD DTNA SRF PDC TTC23 GCHFR SRSF3 DCHS2 NEUROD6 LYN KCNJ5 CLOCK DHX33 PPP2R1A NEURL1 LAMA3 RXFP3 DUSP2 MST1 ZNF397 MICAL2 GJC2 MGAT4B ZSCAN16 TMED2 ALDH1L1 MAP4K5 PACSIN1 WEE1 ATF2 TRIP10 DRD4 RBM10 SMAD6 SLC30A9 ARHGEF9 TNFAIP3 SALL2 SPMAP2 GP1BA ZNF112 RAP2B ADGRB3 PRP4K CSRP2 ATP2B3 AAK1 CTAGE4 CLN5 ZNF175 SUCO TUBA8 HEMK2 GRPEL2 ZNF236 GIMAP5 PATL1 NUP160 MEI1 MOCOS SLC6A4 GLE1 HYCC2 MPHOSPH9 NGF PRIM1 ZNF43 ZC3H7B SPINDOC MUCL3 FABP3 VWA3B FGF22 ZNF575 SPDEF PPP1R11 TNFRSF25 FUT6 FCER2 KCNB1 RAB33A ZNF488 GABPB1 PLP2 GJA9 OR4D1 HEATR6 SLC35E3 ZNF124 CBLC SLC35A3 NFKBIL1 CEACAM19 RBM47 CDKL5 RHOG PLCB4 ZNF358 TXNDC12 TM2D2 KDM1B KLK4 KLK15 ZGRF1 IL7R TOPBP1 KATNB1 USP49 COL28A1 RPL13 SULT1E1 CDSN KCNG3 DPEP3 MYO15A CFAP74 ZNF559 SFRP5 OTUB2 MORN1 EIF4ENIF1 CLCA1 DLG2 NRTN TSC1 ZNF451 PSG9 GPR161 CD58 NSMF CYLD CHTOP DDX18 LFNG CD3G KDM5B EEFSEC JMJD6 ZFHX2 FCSK KCNQ4 ZIC5 DIS3L SMO SEPHS2 MTREX ADAM33 POLG2 LDB1 SH3GLB1 THOC6 TNMD ASCL1 AIRE LY9 SNED1 SMARCE1 ZKSCAN2 TCL1B SOX11 IRF4 KIAA0319L ZNF786 SFT2D2 RAB3IL1 CYSLTR2 DFFA PARP9 ITGB1BP2 DIP2A VPS37A TMEM248 METTL4 WHAMM RIF1 KPTN HIKESHI HOXC10 GPR171 GPR68 RNFT1 RBAK TTLL10 IL6 TPSG1 RAB6B HSPA13 NOX5 INTS13 GUCA1B RHOH RB1CC1 CANX USP1 TMEM144 YIPF4 DSCAML1 B3GNT6 COA5 DNAJC11 WDR37 IL37 OXT HTRA1 GAL3ST1 SLC7A4 TMEM167B GUF1 YPEL4 CSH1 RHAG SLC27A1 PJA1 CALCOCO1 SLC17A4 SLC16A4 FAM161A ZMYM1 SOS2 APOA4 C2orf15 COL19A1 FKBP10 BUB1B KREMEN2 ARK2C AVPR1B NACC1 CDKN1C GMFG CA13 CACNA1I RNF7 MAPK8IP2 FGFR1 P2RX6 LUZP2 KCNC3 CDK16 PNLIPRP1 AMPD1 SFSWAP BRD3 PEG3 NKRF GFRA2 H4C3 KLK1 PTGER1 TYK2 UHMK1 WDR59 ACSBG2 CASC3 NAA40 NCOR2 MEX3A BACH2 ALAS2 FBXL16 ERMN F13A1 FABP6 TRIM31 LYZL4 GRIK3 RNF115 RUNX3 CEP57 DKK4 CHM PIPOX ABRACL TMEM45A UBA2 KCNA5 CSNK2A2 DENND5B CCDC184 TTC21A TRIM56 NHEJ1 TFAP2A SOD2 MAML1 SLC22A6 ABCB11 SLC2A4RG TSEN34 TSKU AHNAK2 GYPC SVBP FBXW12 CHMP6 ALDOB TMEM86A LMO7 KIF17 PLCG2 CELF6 MAST1 F11R TRPM6 PIK3AP1 SCN3B ZC2HC1C ROS1 WIPF1 PLCB1 C1orf162 MAP2K7 HNRNPC ZBED5 RAD1 CD19 IK CCDC69 SNRNP200 TUBB6 SECISBP2 ESPL1 UBP1 CARD9 MRPL9 SERPINA4 NR1H2 GPBAR1 NOL12 DHRS12 CYTH1 DEFB129 MAP7D3 KCNE1 FASN HSD17B2 CLP1 KLK13 AKAP11 CRACR2B ZBTB40 PFKFB2 USP10 NCOA6 GATA3 POLDIP2 GALT UCN3 ZFP1 MXI1 SYNGR4 FOXD3 CRB1 SLC22A8 PPP3CA TACC1 MTF2 REPIN1 NUP93 AFF2 ADAD2 ANKFN1 CRIPT DCP2 TMED4 TBC1D31 MYBPC1 GPR4 SYK FTH1 SRPK1 H1-5 MYO5C KRT3 KIF1A ATP4A RIPPLY2 TRAF4 TRIT1 CRY2 GABRA4 FBXO5 ZNF326 BIRC6 ADCK5 DNPH1 SDC1 TFEC NSMAF GJA8 SLC5A1 CX3CR1 ZBTB35 WDR74 NCOA3 MTMR9 KANSL2 FABP1 XPNPEP1 SV2A PTPN1 RHO ZNF285 GCG TLE3 FNDC8 CPSF6 NR1H4 SNRNP70 SH2D4A SARDH RBBP4 PLOD3 PSME3IP1 DRD3 ATP2A3 CHMP1A RIPK2 EMP1 TEX13A FTCD FCGR2A SMYD5 SEC31B VAMP8 LRCH4 TGM3 MED12 MTMR11 AMER2 PKP3 PPP2R2D TOP1 PDILT ZNF426 ACTL6A DORIP1 ZNF354A PUS7L ARHGAP9 BORCS6 DSTYK ADRA2B ADAM22 NPPC PIK3CD ARSJ TSC2 TIA1 ADNP2 MAX MRPL4 FARSB ZNF282 KLF15 ENPP2 EVA1C GUCY2D LSS LRCH3 KRT83 SYNPO CEP170B TTN ZC3H7A ANKZF1 BZW1 FST SEC11A SLC13A4

Column: 41419_2023_5788_MOESM3_ESM.txt--Unnamed_181
Caption: on five independent GBM expression datasets for all the human TFs [33] (Supplementary Table **S2**)  Supplementary Table S2
Genes (694): CUX1 IL22RA1 AKAP9 FTL RIPOR1 SERPINA4 HSPA12B DCAF1 PGBD1 OR1J2 ADGRB3 DYM DEFA4 TP73 CPA5 CLIC5 IFNAR2 ERAP1 PPP2R2D LAMA4 PTBP1 C8orf33 KLHDC1 CBFA2T2 UCP3 ACTR1A APOA1 ZKSCAN8 COQ7 ANGPTL7 HPS1 CCR1 QPCTL FER RNF11 SIAH1 SLC26A6 TUT7 KCNB1 VPS52 LGALS3BP SAMD9L COMMD8 PHKG1 RIPPLY2 CAPG ABHD8 SGSM2 DIPK1C WASL TMEM204 BCLAF1 LDHA PRCC DOCK11 ZFX FHL3 LMF2 ATG4D MAB21L1 IFT57 ZNF143 PPP3CC KCTD10 TNRC6B ZNF136 SART3 KATNBL1 CCDC88B STXBP5L ARHGEF1 ASIC2 HDLBP NSD3 NEUROG1 HBE1 SOX3 CENPU TMPRSS6 NTRK3 ITIH1 CYBA EDC4 P2RX7 MERTK NUMA1 TRAPPC6B SF3A2 MLLT1 TPSAB1 SEMA6A GJA3 INSIG2 FMNL3 ZFP90 TMEM222 ZNF784 UTP20 ATP4A RAE1 ETV6 IDUA DROSHA MN1 TRAF3 GRIN2B PROZ MEN1 WDR1 FIP1L1 ADM2 PIP5K1A ATP4B ELFN2 NKTR RELN RINT1 HAAO HS3ST5 IL31RA TMEM74B MAN2A1 COTL1 CHD9 OAZ1 ZFP37 NGFR TRAM1 UBE2O TBX2 AMIGO2 MBD2 RBBP5 GJA10 AFG2B SLC13A5 MAP1S MIA2 NPDC1 TMEM143 AP2B1 GFOD2 MED1 ZNF236 ZNF700 WSB1 NOTCH3 MRNIP RPS28 EDDM3A JAM2 ZNF12 PLD1 VPS9D1 RUNX2 KCNH4 MTMR9 RGS18 TNFAIP1 ATF2 BEND7 CNBD2 GSTO2 MS4A2 SERPINE1 ID3 AKR7A3 ROS1 GABRB3 NFKBIL1 TUBB2A RCN2 ZBTB35 GP2 PGRMC2 RAD21 WDSUB1 MYO1D SERPINB3 ATG4B PDIA5 FGF16 NCR3 ATRX DEXI NPEPPS ETAA1 TRAF5 AHSP HMGB2 KCNN1 RUNX1 NCOA2 CIMAP1D SLC22A15 SCEL C14orf93 HPX RNF111 TRPM1 THAP9 RETNLB CDHR5 TENT5A NPPB TAX1BP3 ARSA PARP2 STARD8 PCDHGB6 XRCC2 TASOR2 PHACTR4 WDR35 PPIB ACTL7A LMTK3 TMX2 NECAP1 FOXN4 SLC6A9 WDHD1 GBE1 DKKL1 EFNA5 FCHSD2 PAGE1 ZBBX CLEC1B ASH1L KCTD18 PLIN5 HEXB DUSP21 KAT6B NPHS1 IZUMO2 G2E3 TONSL PTPRG EPOR TAFA5 NCBP2 USP7 GALR2 NEK11 HPSE2 ARHGAP31 GIMAP2 PARD3 FHOD1 PRKAG1 RIMKLB TFF2 LIG1 TOR4A PTPRR CAMTA1 STOM C6orf89 TARBP1 METTL1 SCRIB ZXDB METTL22 MTREX DENND5A TTC3 AGO3 C2CD5 EMSY METTL13 ARHGEF7 PTAFR TMEM190 SLC1A7 TAS1R1 EIF1AX RGMA RSRC2 BUD31 SCAPER FANCE CC2D1B EPN3 PTGR1 SOCS7 CHD1 TRAF6 ZNF579 DDC C8A TRPC5 ZNF358 MTCL1 LRP1 IDH1 ALDH16A1 PFKFB3 SLC16A10 VGLL1 KLK11 IL25 NAA35 PIAS1 ABCC2 TIGD4 AGL KLF12 RAB2A LCAT TEX13A ZNF669 DSE TRMT11 B3GNT3 ABCA2 SOX9 VPS45 SMAD5 MIGA1 CCKAR CASP4 SMC6 ZNF558 AOC3 ALOX12B RRP12 LPIN3 HNRNPM GJB5 AAAS OMP KLHDC9 HPS4 RAB20 MEGF6 PI4K2B GPATCH8 MGA ZIK1 CLIC1 MRTFA ZFP36L2 ZNF292 GLP2R CTNND1 RSPH6A ZNF786 EHD3 KCNQ5 ARG2 GNRH2 ADAR UBE2J2 SMCHD1 C2CD3 CPSF6 BPNT1 TTC5 ZNF675 ZNF235 RBM6 KRT14 MAPK14 CCDC174 SIRPG PRTN3 GPR85 GNLY NR2E3 NSMF ZBTB22 KSR1 CHRM4 PPM1B NOP56 ARMC12 TMCC2 IRAK4 CUL4B CEP57 GSE1 SH3KBP1 NAB2 LIG3 DSC2 S1PR1 CYTIP ZNF18 RASL10B DHDH IRF1 CKAP2 MORN4 HBZ SEZ6L MYO9B PSME3IP1 ASB3 YAE1 BAHD1 TMEFF1 DCLRE1A AVPR1B CCIN SNAPC4 MTRF1 UTP23 SH3GLB1 DIP2A C3orf70 ACOT11 BBS10 POF1B SACK1F SLC8B1 KPNA3 DENND4A ZNF713 GALNT8 CPB1 INPP1 ACIN1 SLC2A4 SNRPA1 USP14 LETMD1 AGPAT4 HBP1 KNDC1 ABCB6 ELOC TRAIP FZD7 ADGRE2 TEPSIN OPN5 UCN3 TOX3 SMG1 MELK PCDHA5 CKS2 ANP32E ADORA2B CASC3 OSBPL7 TTC31 KLK8 CLCA4 IDS SLC30A7 SLC25A28 AP1M2 PAPSS1 RNPEPL1 GID4 NSUN7 PLA2G12B PAK3 DDX28 FMN2 MYF6 RAD1 HMG20A MT1G FCGRT VARS2 LRP6 ISM1 CD200R1 EPHA4 SLITRK1 CAD SDHAF4 KRT37 TPSG1 ATL1 NT5C3B MRPL41 ZCCHC10 DGKI MICALL2 CHD4 FLCN LBP IFI27 DDX46 MICU1 GTF2H1 FGL1 TRAPPC3 SSX5 HOXD11 GRINA KEL EPS8L1 HSD17B10 YIF1A MAML1 GK5 ZNF142 TENT4B ABCA3 DHRS3 KHDC4 RS1 NRL C1orf116 BTF3 RBBP8 GFAP KLF14 ANTXR2 CLASRP GPR27 LUC7L3 SHOX NDP BMP1 HOXD12 ALG13 TPD52L1 ECH1 TAF2 MBOAT7 EGLN2 SSUH2 RPL14 BGLAP CHMP2A RXRB SLU7 ACP3 GPSM3 FRAT1 GSTM5 LNPEP TACR3 OSGIN2 SLC16A1 SERPINB13 BRD2 TOM1L1 CAPN15 POLR1B SULF2 ARID5A LRRC19 TRIM38 DRP2 PRKAB1 PPP6R2 CBARP POPDC3 SOX4 ZNF354A ARSD SRSF3 IDE UROS DDX3X NAPB RBAK SOX8 CRYBB3 PBX3 RPGRIP1 WDR37 CDK5 TWF2 DUSP8 MYH8 SFTPB NR1D2 DUSP12 SETD2 AFF2 ZBTB41 TFAP2B ATP12A DCTN4 CXXC4 CD1E FSTL4 DLX5 ATXN7 NAPA CACNG1 ZNF569 SLC22A1 DIO3 NAV2 PAX1 NRF1 RBM3 COX7A2 SIRPB2 STK35 PPP1R15B SREBF2 LENEP RAD54L2 KLK15 PMP22 GDPD3 CD63 MCM10 USO1 HECTD1 ALAS2 ADGRG3 EVA1C VTN GABRA5 GATA3 HDAC5 ITGB8 GDAP1 DST ENHO FKBP8 ZYG11B PLP2 FUT2 TAS2R1 ZNF678 RAB8B RAB40C FBXO24 RECQL5 HTR3A HERPUD1 ZNF627 KCNQ1 CEBPD C1orf122 GNAI1 RNF20 ALDH3B2 ZNF335 SERP2 GARIN3 SGO2 SLC11A1 MKI67 STK38L KRT9 SHC3 SMC1A NEK2 SPATA25 ANKRD49 ESPNL PHOX2A EPHA1 METTL27 KCTD17 FHOD3 ZFYVE28 MPST LIN7B YBX3 SLC12A9 STAB1 SUN5 EMP3 TFAM GPLD1 ALOX12 SDHAF2 ANKRD26 NUP58 CNTLN POLG2 CCSER2 FABP6 RALGAPA1 CDX4 SESN2 GNPAT GIMAP8 TG ECE1 SAFB NPBWR1 L1CAM TSSC4 GAL3ST2 DAB1 SOX11 LPXN FAM181B

Column: 41419_2023_5788_MOESM3_ESM.txt--Unnamed_182
Caption: on five independent GBM expression datasets for all the human TFs [33] (Supplementary Table **S2**)  Supplementary Table S2
Genes (693): RCN2 SMARCA5 KHDRBS1 SRP54 TBX1 CSRP3 DEFA4 NCOA1 PRMT7 SPATA3 R3HDML SPAG8 COXFA4L2 RTN1 HPX BLNK CLEC4D INSL3 BAG6 CLEC2B LAMB2 BRF1 RBM12 HELLS TGM3 CARD14 DMBT1 RAB18 UCN2 NFKB2 ARHGAP19 INPP4A IFNAR1 PDLIM7 RAB3GAP1 PMEPA1 SF3B1 ARHGAP5 TIGD1 TTK CRYGA IER5 CREBRF GLRA1 TBX4 UHMK1 CCSER2 LGALS4 SCAP LIMS2 PARP12 KDM6A ALG2 KLHDC7B HADHA STH ENC1 NXPE4 SBK1 HTR1B ZBTB32 RAB34 GARIN4 HMGN4 SHPRH RPRML ITGB2 ASPH RFLNA SULT2B1 LSAMP TRIM25 PCDHGA10 ACOX2 PUS7L GKN1 PCDHB9 XBP1 CDK5RAP1 ZCCHC8 NLGN1 SOX4 CCNL2 C16orf82 TRIM67 ZNF710 FABP1 CFAP74 HAUS4 MAGEA4 CNTRL NEDD1 PNISR HIC2 USF2 DCX ZNF8 LRRTM2 TEX10 C20orf204 VASH2 PGLYRP2 NNMT MTMR12 RORA HIP1R CYP1A2 TSKS STAT4 STAC2 KLK3 PPP1CC ERCC4 ARPC1A IL32 ATP5F1A CCR1 CTSL LHX5 TARS3 EXTL2 NOL9 TCHP CRKL ANAPC15 ZNF678 MMAA CFAP68 ZNF266 FZD3 MIS12 GATM RAD9A UMOD TCTN2 WDR74 ZNF300 OXSR1 ADGRF4 FOSL1 FCN3 ZAN SIRT2 ANKS1A WDTC1 GET1 PREX1 MYL11 PHKB DERL1 CYFIP2 KAT2A AK2 RNPS1 GJC2 KATNBL1 CIB2 ZSCAN2 SPNS3 TSN SPINK4 NR1I2 SPMIP2 ZNF135 MROH7 ODAPH FAM163A PHF3 ZNF787 PLCB4 ZNF419 ZNF445 C15orf62 ARL10 FAM241B HINT3 HSBP1 DALRD3 PRDM4 EPM2AIP1 INTS7 TPP2 DICER1 SORBS3 GALNT8 TUBA4A HLCS ARHGAP33 ATXN2L GPR183 MED13 PRDX6 B4GALNT3 GLP2R GON4L PLXNB1 CDC5L KCNK15 SLC35A5 CYLD NCOA3 GPLD1 BDH2 SETMAR NSD2 FAM222B PIGG ZNF397 SV2A ZNF670 PRR14 ATAD2B HERC5 ANO2 MLLT1 TSSK3 MARCO TRPC4 CYC1 SF3A1 RPS13 PROSER1 NTF3 TRPC3 NUP188 PLA2G2D SLC16A7 YTHDC2 KRT38 PDS5A CSF1R KANK1 PCYT1B NOP10 ZNF398 MMP15 AIRE SLC8A1 FAU TBC1D15 IL25 ZNF408 TAF5L PHF2 TFE3 ADAM8 UPF2 CRY2 FAN1 HAUS6 UBN2 SGF29 SIAH1 ADD2 CSMD3 JADE3 MSC CTNND1 RDM1 KRTAP5-8 PGM5 DOP1A YIPF1 NCR2 STRN4 SERTAD2 DPH5 GPR25 FAM178B MEIS2 RPRD1B PRRX1 KDELR2 DNMT3L NLRX1 U2AF2 HCLS1 ATP6V1G3 MTERF1 STS ARHGAP21 CPAP F11R PAX9 SUOX RMND5B HMGN1 DNAH3 FUCA2 TERT NR2F6 ACTR6 KMT2C SP100 GNB1 MMRN2 DKKL1 DDX59 MAPK8IP3 SAMD4B TTC3 NUP62CL ZFYVE1 PRDM14 WNT6 LTB4R2 LRRC41 KCNK5 TCEAL4 TRMT61A NAV1 TAOK3 MVK CAST NONO SFSWAP SLC16A9 STMP1 LYN TP53I11 CEACAM1 ZNF565 KCNJ10 H1-7 CREG2 PCGF2 C22orf31 CRX TNPO1 ARPC5 HSP90AB1 LEMD3 FOXA2 GZMH FBXO11 SPSB3 CA3 MED12 LAPTM5 CRMP1 UCN RFX7 CAMSAP2 MAPK14 MFSD11 KCNV1 CPEB3 MYH14 CXCR5 HRH1 FUCA1 RNF44 TNK1 KIF26B KLK2 MKLN1 TMED5 LGI3 KCNK1 MAML1 SEC24D S1PR3 TBC1D14 GPSM3 TMA7 SOCS4 CPLX3 NFKBIB PATZ1 CASR TNFRSF13B TRHR ZFHX3 PPWD1 BNIP3 TTC33 SCAF8 RPS3 MTMR8 TMLHE DENR PRPF40A SIK2 NCBP2 ITIH3 TMEM45B GLYR1 FABP6 XXYLT1 SLC48A1 BAZ1B ANOS1 TULP4 LARGE1 RBBP8 FAM53C IFIT1 NFU1 UNC79 SLC30A3 GLA DEFB1 SIPA1L1 GLYAT HHIPL2 CDAN1 RPGRIP1 NPM2 HTR3A TRIM29 PLD3 PPP1CB TRIM13 HCRT LRCH4 PAN2 UBE2L6 TTLL3 PLPPR2 ZNRF4 PTBP3 MTNR1A WNT7B HP1BP3 CPB1 EPC2 IQCE HNRNPU DPP9 PLEKHM2 MAMLD1 ATXN3L GGTLC2 CHRNA10 LAD1 PDGFRB SHE MAB21L4 PRND ZFR2 GNL3L TUT4 ZFX SLITRK2 AGTRAP XRN2 SLC27A1 UBE2C POGLUT3 TAF1D MRS2 SETDB1 LSMEM2 SLC14A2 LTA IPO8 SYK GTPBP4 DLAT SHFL GAS2L3 TNFSF14 SP140L KCNH6 PCYT2 EIF2AK2 CYB561A3 SUSD5 TRIM10 ZNF804A SH2B1 DDOST ECD LY6K SNRPG SLITRK4 GAS2L1 BMP7 CASP7 ADORA3 ETV2 HAND2 TMEM154 PNMA5 RABEP2 PAG1 KCTD4 TRO SERPINB10 KRT12 AXIN1 NPAT SCGN CMTM5 SURF2 MXD1 GDF10 SCRT1 DPH2 B4GALT1 CD79A A2M PRPH2 DEFA6 RAB5A AGBL2 GRM4 TIMM44 COL9A1 ZNF443 ZFYVE27 GPR15LG CIAO1 TRIM41 NOS1 ZNF786 KRT85 MAP4K4 GABRB2 CDHR1 DYNC1H1 ZNF160 OR10J1 WDFY3 PLS3 SLC39A13 MT1E PDHA2 HLA-DQB1 PNMA2 SAG FSCN2 NFIA ADPRHL1 FBXO30 RO60 EIF4E DDX39A STK33 GEM BTF3 IFI30 ARR3 GPR75 PRKACA CSNK2A1 RPN1 DMTF1 GLP1R SEC31A FKRP CDC34 TIPE2 ACADSB RNF20 CIAO3 PRAM1 MAPK4 SOX12 TIAL1 ZDHHC22 TMED3 GNAL NRL DDX20 STRA6 TBC1D5 NOVA2 CRB1 TXNDC12 SNAPC3 CNP TMEM185A TAGLN2 PHF7 WASF2 MUSK RFTN2 AVPR1B ADIPOR1 RHAG LUC7L PAPOLG RAD21L1 ZNF555 PABPC3 CLDN11 GINS2 KCNS1 S100A16 ZBTB18 ALOX15 ARMCX5 SLC28A1 ANXA5 ABCB11 RBM4B GDF2 PNPLA2 ASB10 FUT6 BCL2L14 HTR5A SIRPA FAM161A KMT2A KCNE3 LAIR1 PDE12 FGF23 TIA1 PABPC1L CLEC7A ESRRB CD46 ATP6V0A4 DHRS7 MAT2A ZBTB22 CEBPD DRAM2 MYOC XPO5 SRRM1 ELANE ZNF320 MICAL2 ALDOB CCKAR NR2C2 CAND1 GPR34 MYO9B HMGB1 FLYWCH2 TCL1A PGLYRP1 VEZF1 N4BP1 RBM43 PAOX MT2A CHST10 HDAC4 ZFP1 ATF3 CDON CBL PRMT2IP TNFAIP1 RUNX2 ATN1 GABRB3 SALL2 F9 NPPC IRS1 NCOA4 TASOR FBXO2 AGFG2 WBP2 GPBP1 PTPRZ1 STEAP1 SRC CWF19L2 KBTBD2 ZNF200 F2R NUMA1 ZNF324B SAMD9L TULP1 RBIS ZNF74 DNAJA4 TNFRSF25 SETD1B SH2D1A GABBR1 TRIM42 MAP7D1 CEP170 PPAN NUCKS1 GALR3 PTK2B PGLYRP4 ATP2A3 ASTN1 DAO EVL

Column: 41419_2023_5788_MOESM3_ESM.txt--Unnamed_183
Caption: on five independent GBM expression datasets for all the human TFs [33] (Supplementary Table **S2**)  Supplementary Table S2
Genes (694): CCDC136 NR5A1 SCAMP2 SPINK13 EGR4 LINGO1 TMEM132B MRPS15 REV1 NTAQ1 KCNQ2 ZSCAN16 SPATA31E1 TMED4 ADAM11 CXCR5 JPH2 PTK6 SEC24B PCMTD1 HDAC4 TBXAS1 TMEM86A LPAR5 FLRT3 ADGRL3 CNTD1 DPF3 PSMF1 TNK1 GFER XPR1 SF3B6 CILK1 PIGR SEC24C MON1B WDR5 FBXO24 ZNF449 SPATA25 MRPL4 THEMIS PPP2R2C DOK4 ZNF547 ANO9 GZMK KIAA0319L KCNN2 ZNF202 TTC5 B3GALT6 EXOC3L4 MCM4 GIPC2 KIR3DL2 EXOSC2 MR1 BAG6 LIMCH1 NISCH HMG20B MAT1A SLC34A3 SOX21 TEX11 SOX12 SIRT5 DBH KDM6B JADE3 FOLR3 ILRUN CSTA MYCL ZBTB14 SPOCK3 MEX3C ZSCAN9 CABP1 TTI1 VPS28 NOL10 CRTC1 DNAJA2 JAKMIP3 DPEP3 NEGR1 RMND1 RPL19 CDK5 WNT1 CSF2 PPDPF SERTM1 LHX4 H1-3 SLC9A2 BSND CD55 C10orf88 NAA60 ZXDB SOAT2 TNC SH2B3 TFF2 ICOSLG VARS1 HIC1 VWA3A HBZ IQSEC2 NOX1 LDB1 INSL3 FBXO9 RAP2B MAPK7 LRIG2 CCNP OPRPN MASP1 LGALS13 TMED7 NR2E3 CIMAP1A SLC28A3 UST INTS7 NAPSA NAB2 PLAA CDC25C NKRF NEU4 HCN3 TNS3 SERPINB5 SIN3B MUSK KRAS SMIM14 RCE1 ZNF260 NAT8 AFF2 TOPBP1 FAM78A GNRH2 PIDD1 SPPL2C OCA2 LRRC4B FCER1G ELP1 JAK3 GZMM CARMIL1 BORCS6 TMCC1 ASCL1 TMEM59L DGKI AMOTL2 DEFB123 CCIN SPPL2B KCNIP2 TBP ENKUR SYT13 ZNF619 SZT2 SMIM3 SIM2 XAF1 DNASE1L2 NUFIP1 ZNF264 FAM47B VIP SLC9A5 NUP42 ZSCAN26 ADARB2 USP20 MTM1 LIMS1 IL17D PALB2 RBM12B CYTIP IFNGR2 ZNF285 ZNF281 CIAO3 ARMCX5 DDAH2 NOAZFP GOSR1 NPAS1 CASR C7 SIX3 FOXC2 PGK1 PKP3 RMI1 MCL1 TP53BP2 ATMIN REL ATP1A2 DHX9 SGF29 KLF15 GJC2 KBTBD7 SHPRH DNAJC12 SACK1E GPR21 BAALC MAPRE1 ZIK1 NCR1 GPR27 NEK4 SASH3 CCNB1IP1 ZSCAN31 PRSS23 B3GNT7 KCTD6 RYK HERC2 OR2F2 POGLUT3 CBR4 FNBP4 SS18L1 CDH3 CLEC2B RAB5A CEACAM21 FGF5 KHDRBS2 EIF4E MCCC1 JUND ZNF677 SPN CCDC125 QSER1 UBOX5 MTNAP1 ZNF638 FXYD3 PDZD8 SPMIP2 CHD4 EZH1 MLXIPL LHX3 TIMP1 SSX1 ARFGEF2 CDC73 RHOBTB3 GLIS2 KLK14 DMTF1 RNF44 TEX13A RUNX2 GRSF1 GLRA2 RAD9A CPA2 SELENON ASB12 NCLN HTR6 APOA5 HEXB EXOSC3 INTS13 SCRIB EP400 RBM34 ZC3H15 RBMXL2 HSDL1 ZNF583 CRIPT ALOXE3 ATP4A LRATD1 PRKCSH REPIN1 KLHDC10 BDH1 LCA5 SCYL3 PPP5C PAAF1 RORB ROR2 C20orf141 RIMS1 PLEKHA6 MMP15 ATOH7 ATF6B TRPC1 VPS26A NRL ATP8A2 EVI5L MUC3B NAA16 ADH6 IL19 WDR73 GPX8 ZNF320 PPP1R2C ARL8B TADA1 AKAP12 SZRD1 MLN XDH UBTF ZNF34 PTTG1 RRP8 RUFY1 ARSA SNRNP200 DNTTIP1 MTERF4 PRSS50 KCNB1 LAMA1 PHC2 KHDRBS3 CYP27B1 PDIA2 RBL1 CD58 VPREB3 HNRNPAB NALF2 SPI1 UPF2 NCBP3 PAIP2 SELENOT FERMT2 ADD3 KLK13 DND1 TDRP ZBED8L CRYGC JHY CAMK1D NUMA1 MED21 ATRX NDFIP1 MMP11 UBXN11 HES1 LAMB2 TBXA2R GCFC2 PAWR POLD4 GNB1L OR3A1 CTPS1 NGDN DYNC1LI1 ZNF462 PSMG3 SNX11 DDX46 PHACTR3 CEPT1 DGCR6L FBP2 MOB3A ST14 CLNS1A RFX7 ARPC1B LIG4 TWF2 CCL1 CTSG FBXL6 MYLK3 GART EFCAB14 RPL34 NFKBIE BRINP3 IGSF9 TBC1D17 SAFB2 PGPEP1 KLK7 ALPG FOXC1 SEMA4F PLGRKT RBM26 MYH14 ZNF454 MTSS1 SERPINI2 ZNF217 SEPHS1 PKLR ATP5MC2 ARHGAP22 PLEKHA8 MUC13 XPO1 LAMTOR2 TFCP2 FABP7 ITGB1BP2 NUCB1 MVB12B H6PD NLRP7 RIPPLY2 PTPN7 PPT2 PCGF3 ROPN1 TCF15 CREB5 DEDD2 METTL25 ADAMTS1 HNRNPUL1 CRCT1 HOXC12 DAO KIF12 LCP1 TRMT61A ATP8B1 PIH1D1 COL11A1 UNC93A CSNK1A1 NEUROG2 TMEM255B NMUR1 MATN4 MSANTD2 CASP1 BRWD1 EXOC7 PCSK5 GPR171 RBPJ TNFRSF12A NOP56 PJA2 VPS45 EPSTI1 SWAP70 GKN1 KHDRBS1 ADCY1 PAK3 KRTAP12-1 PEA15 TRIM35 CDCA2 DUSP12 SLC6A13 C2orf81 STIL DFFA HRH3 RREB1 FCN2 PM20D2 PAX4 KLHL40 ART4 MAPK14 LXN PDLIM3 SRSF3 RIF1 CYP2A6 SERPINB13 RBP1 TSNAXIP1 PALM PDPK1 SYMPK ZFP30 RPS6 PPP4R3B NRTN RTL6 TAF4 RXFP2 LEMD3 CD79B MVD DUS2 OSER1 MACROD2 HOXD3 PCDHA5 FASTKD2 MAP4K2 BMAL1 ANGPTL2 CACNA1S CALHM6 PNKP SYNE2 UBE2H EIF4G3 NECAP2 KIF22 CASP6 MEF2B SIX1 GZMA RIOK3 DSC2 CCDC146 KIAA0753 RNF220 NPTN DLG5 GPR19 IRS2 MECR KCTD14 ACBD3 B3GLCT SLC24A3 ARVCF EPS15 MUC2 ACOX2 ZNF12 NDUFAB1 ACAA1 STK40 ZNF148 RFC4 SERP2 EPHB6 GLCCI1 ZCCHC2 ZFP37 CRYBA4 PHIP GPAM YPEL3 TPSG1 ZNF711 SRRD ARHGAP19 GPR4 SERPINA1 FNDC3B UBXN1 GAB1 GTSF1L MLLT3 OR8B8 CDK16 SERPING1 TEF ABHD8 TRIM50 UCN2 BLID ITGA10 CDC42SE1 PLIN2 FARSA ZNF559 PDCD11 RPL11 HTR4 CNOT12 RFX1 MED1 CREG1 G3BP1 CNOT1 SRGN LHPP PLEKHH3 ARHGAP30 COCH KNG1 MORC3 STAU1 CLPP PSMB9 TAS2R5 PNPLA2 B3GNT5 TBC1D8B RBM22 RAB4A TSHZ1 HGF C1orf162 TACR2 SGTB TUB HSPA5 RHBDF2 PLEC EPM2AIP1 SPMAP2 CLEC3A MUS81 NPAT AMHR2 ARHGEF10 TSKS RUVBL1 MORN5 ZNF680 ZNF681 ZC3H4 MBNL2 CHD1L GLI4 RFC5 PROX1 LGR5 UMOD ANKRD16 SPATA19 GABRD ADPRM GATA1 HNRNPM KIF3C ZNF784 RTEL1 FASTKD3 KMT2A ACADSB FLOT2 LMF2 STK3 WAPL OSTF1 HGD GAPT ZNF236 SMC3 LFNG CRYBG2 NFKBIB SYNCRIP ATRNL1 HSCB TULP1 SURF6 LAMP2 CUL9 TBX2 MT1F MCF2L PILRA PICALM RNF125 ZNF708 TBX4 GJA10

Column: 41419_2023_5788_MOESM3_ESM.txt--Unnamed_184
Caption: on five independent GBM expression datasets for all the human TFs [33] (Supplementary Table **S2**)  Supplementary Table S2
Genes (693): PASK CALD1 ATAD2 COG5 ST3GAL2 NES PNN SMN1 KRT36 NDUFS1 GSPT1 ZZZ3 TARBP1 SRRM2 LARS2 CDCP1 ZNF558 FAP CAB39 FBRS PDE6A SH2D5 MMP16 LILRA3 NUDT5 PTCH1 PFKL MAZ H3C3 NR2E3 TSPO2 ZNF219 TPSD1 IRS4 PLEC LRRFIP1 HCN4 GJA10 PIWIL2 IRF4 TCERG1L OR2W1 LRCH4 GNG5 MRPL41 COQ4 TGFB2 NXT2 CRCT1 MCUB KLK11 YPEL2 PLAU ZNF629 NRAP MPL DNAJC22 RHOBTB2 HLA-DMA ABCC10 PLA2G2D ARMCX1 CCL1 KCNA1 NARS1 PDX1 DKK3 LATS1 LRRN4CL G6PC2 RAB2A DPT G3BP1 MAGEC3 NRDC HSPA6 WDTC1 IL10RB NR5A1 OR3A1 ATXN3L PUM1 KCTD4 ANK3 PORCN PRSS27 NEU4 CARD10 CARD14 RASGEF1A MAPT ARL1 PSMF1 CNNM3 SOCS4 TUBB1 MAP3K8 PPP3CA TAF11 C1orf116 PRLR MRPS23 ATP10D C1orf162 RRAS MYO10 CHD5 SHD ECSIT GLRA1 CFHR2 TUBA1C HK1 KMT5B TCL1A ALDH7A1 ELOA AMMECR1L SARDH ELAVL1 C14orf180 SYDE1 KNG1 ANO2 CRYBB3 TGM4 PPP5C CHMP1A COXFA4L2 ITGA3 EIF3M PDXDC1 CXXC1 ZNF135 CHID1 DGLUCY IQCN TSPAN16 ANXA4 B3GNT3 SMARCE1 ENAH MAPKAPK2 ADGRL1 TAS2R7 NAA40 RIOK1 USP27X LHCGR TIGD7 LATS2 ZNF606 MAGOHB INSL3 OTUD1 SLC12A3 LIN7B GKN1 ZNF564 ACKR1 PLAC9 WNK3 SIRT1 SMG5 EME1 CECR2 CFAP53 NFIB DHX30 PARP8 DDX39A HMX2 RBM12B SYT9 MAP2K4 ESRRB FAH ERAL1 TBC1D30 OGA PCID2 BCL11A ZNF551 GJA5 IL2RG MUSK CD44 BRPF1 GP1BA TMEM132D PRCC CDH17 KAT6B PLS1 HTN1 NOBOX COL4A1 PSG9 MAML1 KLHDC10 FREM3 C19orf44 NTRK3 FKTN CLCNKB SLC34A3 ADAM20 FRMPD1 FURIN STEAP3 SLC8A2 PAPOLA TRIM31 REEP1 PXN FGF18 SLC4A1AP RUSC2 SCN8A CRB1 LAD1 PRKDC CHI3L2 TAGLN3 FZR1 SFTPA2 SUN3 DEK MAN1C1 NEUROG3 UBASH3A MKRN2 NAA60 MMP11 MTERF2 TAOK1 ANKRD1 DCAF7 ZNF644 SLC22A8 NHLH2 TSC22D2 RAVER1 DNAJC10 SFXN4 CELSR2 ATP6V0A4 ELOB TFDP3 MACIR CNRIP1 IVL LHFPL5 SMC2 VAV1 AKAP1 HS6ST3 PAGR1 ZUP1 RREB1 LILRA5 ALMS1 TUSC3 KCNA10 TBC1D17 GP9 CST5 SUGP2 PAGE1 ZFPM1 MOV10 KPNA2 CRACDL ASAP2 DHFR2 CSMD2 ZFP82 ZNF512 PRPF8 FAT1 PRKCH PSMD14 PCDHAC1 PRDM15 CPVL HMBOX1 CYTH3 PIGT FOXD2 CCNB1IP1 STING1 ZNF182 IPO9 BMP15 PITPNM3 KLK1 NOXRED1 ZNF708 ARHGEF1 SLC5A2 H2AP PUS3 FAM3D NOX4 OR10H2 KPNA5 COX5A IL15RA KCNJ10 DICER1 COQ7 GALM ZNF346 PYY PZP TMED7 ALOX5 BCAR3 PPM1D MSR1 DCP1A SLC38A3 EEIG2 RIPPLY2 KBTBD4 TMEM88 SLC9A3 HGF HLA-DMB CLEC11A MEX3B GPRC5A NACA2 PPP1R26 BCCIP FHIP2A CDV3 SEC22A RPL36 NUP85 MKNK1 FAM221A ARMCX4 CHRNA4 BTBD7 GNRH2 MUC4 RETREG2 ANKRD13B CEBPA ZFAND3 TNK2 IDH2 AMZ1 RUFY1 KLK5 HIP1 IER5L RFPL2 KCTD11 MEX3C EXPH5 CARMIL2 AVPR1B NXPE1 SSB ASB14 DRD2 MGAT3 PLXND1 LEFTY2 TLE5 EXOC6 CBFB SLC26A1 SOHLH2 UBR5 ZNF721 PM20D2 SLC25A1 PLXNB1 UBR4 CRNN OAS1 RIOK3 ATL1 SPAG16 NEURL1 AP3D1 TEP1 TARP SLC45A2 PIGK P4HA1 AP1G1 PLA1A TRMT61A KIF15 TGM3 GIMAP5 TULP4 TUB JADE3 MSH6 CDC42 CRYGA PASD1 KLF15 PRKAR2B MT1M ETF1 DARS1 SF3A3 LRRC8C SNAP47 LDHB CNBP BIK FFAR2 PDE1B RNF114 CEACAM3 GIGYF1 FHOD1 STIP1 TRERF1 VPS4A FNIP1 GPR161 ZNF582 MRGPRX3 KRT81 TMEM95 CD79A MAP3K19 DAG1 ZNF146 KTI12 OXT MROH2A PTGER3 LCP2 TSPAN1 MAPKBP1 SERPINA4 MYH7 ST3GAL1 ELOC CCDC121 EGLN1 NOC2L MSS51 CACTIN MCF2L2 NMNAT2 TMEM129 MED1 LUC7L2 MBIP NALCN POGZ DHRS2 TCIRG1 PSCA SMPD3 UCN3 ZNF335 ZIK1 EFCC1 ZNFX1 BRPF3 SETX TBXT PDSS2 UGCG NR1H4 KHDRBS1 SMTN HMX1 TEX11 PHC2 CHEK1 SRPK1 HDGFL1 EPS15 FAM184A AIF1 ZNF497 TFAP2A NOS1 EIF2S1 SLC66A2 PLA2G4A CRYAB ZSCAN10 MT1G POU2F1 AIRIM CDC123 PIK3CG MBD5 EPC2 CRTC1 PGBD1 MARCO LARP1 CD63 ZNF704 SAR1B CXCR3 HTR6 NEDD1 SCAF11 MYNN GP2 VSNL1 DNAJB12 POU6F1 WDR37 SGO2 PSMD4 XPNPEP3 RIPOR1 ZNF512B ITPRIPL1 RPA1 PKNOX1 EXTL1 DBF4 TACR1 PHETA1 FAM170B ARTN NCR1 TEX13A PPP2R3C DLG3 NGDN DBN1 NNMT UBR3 VPS35L ANP32A IFT20 GLMP FBXO24 PSME2 RHPN1 ZNF33B AMBP NUP107 NOTCH3 ANGPT4 LETM2 HDGF NOL9 ALKBH2 NR2C1 FCER2 SYT17 DOP1A FBXO46 APOC3 SYNJ2BP FCHSD2 PLEK SLC52A3 STIL CTDNEP1 PRMT2IP PROS1 GCG LRRC45 SRGAP3 SCRT1 TULP1 TRPM8 RPA3 ZNF404 MYOF PPM1A GSPT2 SMAD6 KHDC4 FUNDC2 SLC16A1 MEX3A TRIM59 RBMXL2 L1CAM GPX2 PPP4R4 TMEM121B CYLC1 ARID5B P2RX3 AGFG2 FASN RNF19A DGCR6L CYP27B1 TRO WDR59 ZNF22 INIP JMJD4 IAPP TXNRD2 CASP4 USP6NL CSPP1 USP37 VRK3 PLXNB2 FGFBP1 DNAH3 UPK3A LHB TSPAN3 RBM4B TMUB2 HDHD2 METTL25B INSL4 CD46 SEC24D RPL4 CD58 MRPL44 PROC MMP25 POGLUT1 CCAR1 GPR137C CCDC69 BBS2 VGLL2 ME2 NTN1 DDX46 WDR26 GTSE1 NCR2 ZSCAN2 P2RY11 PCBD1 BRD3 SF3B1 LRP1B OMG ZNF451 SEC23B RFX7 MTHFR MAP4K2 FRS2 LCT OGDHL GALP ACTL8 RNF19B TBX21 HSF1 FXYD3 KRABD2 DNAJC27 GGA2 HECTD4 BMPR2 RSRP1 CNOT3 SERP2 TMEM123 PIAS4 ZSCAN21 UBOX5 FLT4 WEE1 NTN3 TLE1 GZMK PARP9 LCMT2 SP4 JPH3 GCAT NKX3-1 ZBTB17 PGK2 RCE1 IL27 B3GNT5 INTS15
